Source: Rummagene, which extracts columns of genes from supplementary tables. Genes are given as human symbols even where the study used another organism, and not in the table's order.

Genes (7): HRAS, ARX, KCNH2, GDF3, PCDH19, TTR, PRRT2
Column: v1.xml-Table_3-Gene

Paper: PMC12476522
